Paper: PMC9548612
Source: Rummagene, which extracts columns of genes from supplementary tables. Genes are given as human symbols even where the study used another organism, and not in the table's order.

Column: DataSheet1.docx-1-id
Caption: Click here for additional data file
Genes (13): ATP7A, ATP7B, DBT, DLAT, DLD, DLST, FDX1, GCSH, LIAS, LIPT1, PDHA1, PDHB, SLC31A1

Column: DataSheet1.docx-2-characteristics
Caption: Click here for additional data file
Genes (14): APOE, ARFGEF3, CEACAM6, CLDN5, CYBA, GZMM, LTB, MATK, MRPL12, PTGDS, SLC1A1, TNFRSF18, VPREB3, ZAP70
